Source: Rummagene, which extracts columns of genes from supplementary tables. Genes are given as human symbols even where the study used another organism, and not in the table's order.

Genes (121): ABHD2 AGO4 ANAPC16 ANXA1 AP5B1 APOBEC3C APOL1 APOL6 ARHGAP26 BPNT1 BTN3A2 C5AR1 C5AR2 CCM2 CCR5 CD302 CD68 CDS2 CFLAR CGAS CPPED1 CPT1A CRCP CSF3R CTSS CWF19L1 EIF2S3 EIF4EBP2 FCF1 FCN1 GBP4 GGA2 GLT1D1 GMFG GNAS GNL3L GPR65 H2AZ2 HCK HPSE HSH2D HYCC2 IDS IFNAR1 IGF2R IKZF3 IL12RB1 IL17RA ILRUN IRAK4 ITGAX JAK3 KAT8 KCNE3 KLRD1 LAMP2 LYN MAGT1 MAPK13 MAVS MDM4 MEFV MMP25 MOB3A MPHOSPH8 MRPS10 MYO1F NCF1 NFAM1 NIBAN1 NOC2L NOP14 NUP43 ORAI2 PECAM1 PEX26 PFDN5 PLBD2 POLR2D PRMT2IP PSMB2 PSME3IP1 PTAFR RAB11FIP4 RAP2C RNF125 RPL27A RPL7L1 RPS19 SGK1 SIGLEC9 SLC2A3 SLC35E1 SLC35E2B SNX20 SOD2 SORL1 SP110 SPAG9 SPCS3 SPN SSH1 STEEP1 STK4 TEP1 TMC6 TMEM120B TMEM121B TMEM140 TMEM154 TMT1A TOR1B TRIM38 TRIM56 TXNRD1 VHL WSB1 XIAP YIPF4 ZDHHC20 ZNF101
Column: Table1.xlsx-sheet1-SYMBOL; Table1.xlsx-sheet1-HGNC_ID

Genes (120): ABHD2 AGO4 ANAPC16 ANXA1 AP5B1 APOBEC3C APOL1 APOL6 ARHGAP26 BPNT1 BTN3A2 C5AR1 C5AR2 CCM2 CCR5 CD302 CD68 CDS2 CFLAR CGAS CPPED1 CPT1A CRCP CSF3R CTSS CWF19L1 EIF2S3 EIF4EBP2 FCF1 FCN1 GBP4 GGA2 GLT1D1 GMFG GNAS GNL3L GPR65 H2AZ2 HCK HPSE HSH2D HYCC2 IDS IFNAR1 IGF2R IKZF3 IL12RB1 IL17RA ILRUN IRAK4 ITGAX JAK3 KAT8 KCNE3 KLRD1 LAMP2 LYN MAGT1 MAPK13 MAVS MDM4 MEFV MMP25 MOB3A MPHOSPH8 MRPS10 MYO1F NCF1 NFAM1 NIBAN1 NOC2L NOP14 NUP43 ORAI2 PECAM1 PEX26 PFDN5 PLBD2 POLR2D PRMT2IP PSMB2 PSME3IP1 PTAFR RAB11FIP4 RAP2C RNF125 RPL27A RPL7L1 RPS19 SGK1 SIGLEC9 SLC2A3 SLC35E1 SLC35E2B SNX20 SORL1 SP110 SPAG9 SPCS3 SPN SSH1 STEEP1 STK4 TEP1 TMC6 TMEM120B TMEM121B TMEM140 TMEM154 TMT1A TOR1B TRIM38 TRIM56 TXNRD1 VHL WSB1 XIAP YIPF4 ZDHHC20 ZNF101
Column: Table1.xlsx-sheet1-ensembl_gene_id; Table1.xlsx-sheet1-Gene

Genes (756): ABCF2 ABHD17C ABRACL ACAD8 ACAD9 ACO2 ACP2 ACSL1 ACSL4 ACVRL1 ADORA2B ADSS1 AGAP2 AGER AGO4 AHCTF1 AIFM3 AIRE ALDH2 ALDOB ALKBH5 ALYREF AMOTL1 ANGPT4 AP1S2 APC APH1B APOA2 APOBEC3D APOC1 APOL3 AQP3 AREL1 ARFGEF1 ARGLU1 ARHGAP24 ARHGEF40 ARID2 ARID4A ARL10 ARL16 ARL2BP ARL4A ARMC12 ARPP21 ASB13 ASPDH ASPH ASRGL1 ATF2 ATG2B ATOX1 ATP11B ATP5F1A ATP6V1F ATP9B ATPSCKMT ATRX ATXN1 AVPR2 AXL B3GALNT2 B3GNT2 B4GALNT3 B4GALT1 B4GALT4 B4GALT5 BAZ1A BAZ2B BBX BCLAF1 BIN1 BKGD BLVRA BMX BOD1 BOLA2B BRD2 BRF2 BRI3 BRWD3 BTBD18 C15orf40 C19orf84 C1QA C1orf50 C3 C4B CA4 CACHD1 CACNA1E CALHM6 CAMK1 CAMTA2 CAP1 CARMIL3 CARNS1 CARS2 CASP8AP2 CBR3 CCDC149 CCN2 CCP110 CCR10 CCR8 CCT4 CD160 CD1A CD1D CD74 CDC123 CDC14A CDC42SE1 CDCA4 CDH4 CDHR5 CDK16 CEBPZ CEP120 CEP170B CEP350 CETN2 CETP CFAP45 CHCHD10 CHI3L2 CHST11 CKLF-CMTM1 CLEC17A CLEC1B CLEC4E CLEC4F CLHC1 CLIP1 CLN8 CLPB CLTA CNOT3 CNTNAP2 CNTNAP3C COA7 COQ10B COQ3 COX5A CPD CPNE4 CPQ CPT1A CREB5 CREBRF CREM CRKL CSNK2A3 CST3 CST7 CTBS CTDSP2 CTNNBL1 CTSH CTSL CTSZ CUL4B CXCL1 CXCL9 CXCR2 CYB561D1 CYBRD1 CYP20A1 CYP2E1 CYP2S1 CYTIP DAZAP1 DDIT4 DDX39A DEGS1 DELE1 DENND5B DERL3 DFFA DHODH DNAJA4 DNAJB5 DNAJC6 DRC1 DRG1 DUSP1 DYNLT4 ECHDC2 ECI2 EEF1AKMT3 EFR3A EGR1 EIF2B3 EIF3M EIF4EBP3 ELF1 ELMO3 EML6 ENG ENGASE ENO1 EPB41L4A EPC1 EPHX4 EPS15L1 EPSTI1 ERN1 ERV3-1 ETS2 ETV7 EVI2B EXOG EXOSC6 EXOSC9 EXTL3 FAHD1 FAM110A FAM114A2 FAM53C FAR2 FASTKD5 FAT1 FBP1 FBXO30 FBXO42 FCGR2A FCSK FGD2 FGD4 FHIP2A FHL2 FNIP1 FOCAD FOLR2 FOS FOXO1 FOXRED1 FRMD8 FUCA2 FUT4 GADD45G GCH1 GDF15 GLIS2 GNAS GNG10 GNPDA1 GOLGA8B GPBAR1 GPR107 GPR15 GPR35 GRAMD4 GRB10 GSDMB GSDMD GSK3B GSS GSTA1 GSTO2 GTF2IRD2B HBP1 HCAR2 HDX HEBP1 HECW2 HELB HES2 HIPK3 HIVEP1 HLA-DMB HMGCL HNRNPA1 HNRNPA1L3 HRH2 HSPB1 IBA57 ID1 IDH2 IDS IDUA IFFO1 IFNGR1 IFT56 IFTAP IGFBP4 IGSF3 IL15 IL1RAP IL4I1 IMPDH2 INCA1 INO80E INTS6L IPMK IQCN IQGAP1 IRF2BPL IRF5 IRF9 IRS2 ISM1 ITGA10 ITGAE ITGB1BP1 ITGB4 ITIH2 JADE3 JCHAIN JMJD7-PLA2G4B KANTR KBTBD7 KCNA3 KDM3A KDM6B KDM8 KIAA0586 KIF2A KIF5C KIR2DS4 KISS1R KLF13 KLF4 KLF6 KLF7 KLHDC2 KLHL12 KLHL15 KLHL28 KLHL34 KRT5 KRT73 KRT8 L3HYPDH LAIR1 LCOR LENG1 LETM2 LGALS3BP LIG4 LIX1L LMTK1 LOC102724560 LONRF1 LPAR6 LRP12 LRRC39 LRRC8A LRRN1 LTA LUC7L LYPD8 LYSMD4 LZTFL1 MAN1A1 MAP3K1 MAP3K13 MAPK1 MARCO MAST1 MAST3 MAST4 MBD6 MCAM MCRIP2 MCTP2 MEGF9 MFSD12 MGAM MGAT3 MIB1 MICB MID2 MIDN MITD1 MKRN2 MME MMRN1 MMS22L MOSPD2 MRI1 MRPL37 MRPL46 MRPL9 MRPS16 MRPS25 MRPS5 MRPS7 MS4A4E MSS51 MTCH2 MTM1 MTMR3 MTMR4 MTO1 MTRF1 MYBPH MYL12A MYO1B MYO1E MYOM2 MZB1 NACC2 NAGA NAMPT NBEA NBPF26 NCBP2L NDRG2 NDUFA9 NDUFB10 NDUFB5 NDUFS4 NDUFS6 NDUFV3 NECAB2 NEDD9 NEIL1 NELFCD NETO2 NF1 NFATC2IP NFE2L2 NFE2L3 NFKBIA NFYA NINL NLGN3 NOAZFP NOB1 NOL12 NOL4L NOPCHAP1 NPC2 NPIPB2 NR2C2AP NR4A2 NRF1 NRXN1 NSMCE2 NSMF NSRP1 NT5DC2 NUDT17 NUDT5 NUMB ODAD1 OLA1 OLAH OMA1 ORC2 OSGEP OXA1L OXSR1 P3H1 P4HA2 PABPC3 PAN3 PAQR7 PARD3B PARM1 PCGF1 PCNX1 PDIA6 PELI1 PEMT PF4V1 PHYH PIGL PIK3C3 PINLYP PIP4K2C PJA2 PKIG PKNOX1 PLD4 PLEKHO1 PLK3 POLR2J2 POLR2J3 POLR3D POU2F2 PPA1 PPFIA4 PPP1R10 PPP1R12A PPP2R5A PPT2 PQBP1 PRAM1 PRDM1 PRELID2 PREX1 PRKDC PRMT6 PRR33 PRTN3 PSAP PSMC3 PSME2 PSTPIP1 PTCD1 PTMA PTPRC PTPRM PTPRS PTX4 PUM2 PWP1 QARS1 QDPR RAB24 RAB36 RAB39A RAB4B RAB5B RABGEF1 RAD21 RAD9B RAG1 RAMACL RAMP3 RASA4 RASAL2 RASGEF1A RBM47 RBPMS RCC1 RCHY1 RELN REPS2 RERE RESF1 REV3L RFX8 RGS12 RIMBP3C RIPOR2 RLIG1 RNASE6 RNF146 RNF175 RNF38 ROCK1 RPGR RPP14 RPP21 RPP40 RRN3 RRP9 RRS1 RTF1 RTN4 RUNX2 S100P S1PR4 SAMD4A SAPCD2 SAT2 SAXO4 SCCPDH SCIMP SCX SDCBP SEC13 SEL1L3 SELENOO SEMA6A SERINC1 SERPINB6 SETD5 SFXN1 SFXN4 SHD SIGLEC12 SIGLEC16 SIGLEC5 SIN3A SIPA1L2 SIX5 SKIC8 SKP2 SLC14A1 SLC15A4 SLC22A1 SLC22A4 SLC25A19 SLC25A28 SLC25A3 SLC25A33 SLC25A44 SLC2A3 SLC33A1 SLC37A2 SLC43A3 SLC49A3 SLC5A9 SLC6A6 SLC7A7 SLC7A8 SLC8A1 SLC9A3 SLMAP SLX9 SMC4 SMCO4 SMTNL1 SNF8 SNRNP25 SNRNP70 SNX21 SOCS6 SORL1 SP2 SPAG4 SPAG9 SPATA1 SPR SPRY3 SPSB2 SPTLC3 SPTSSB SRD5A1 SRPK1 SRSF9 SSH1 SSH2 SSR3 ST3GAL3 STAG2 STARD8 STIM1 STK11IP STXBP3 STXBP5 SULT1B1 SYCE2 SYNJ2BP TAC3 TAGLN TAMM41 TBC1D14 TBCE TBK1 TEAD2 TECPR2 TECTA TELO2 TENM1 TG THBD THG1L THSD7A TIFAB TIMCC TIMM29 TK1 TLE1 TLR1 TM2D2 TMBIM1 TMCC3 TMED6 TMEM185A TMEM216 TMEM258 TMEM51 TMEM53 TMEM63B TMEM64 TMPRSS9 TMSB10 TNFRSF8 TNFSF13 TNFSF15 TNFSF8 TNPO1 TOP1MT TP53TG3 TPCN1 TPPP TPR TPRG1L TPRN TREM1 TRIB1 TRIM25 TRIM9 TRIP10 TRMT6 TRPM2 TRPV4 TSEN34 TSPEAR TTC14 TTL TTLL3 TTYH1 TUBB2B TUBB6 TXNIP TXNRD1 UACA UBB UBE2G1 UBFD1 UBLCP1 UBR5 UBXN2B UFSP2 UGT2B11 UNC119B UPF2 UQCC1 USP34 USP53 USP9X UXS1 VAV3 VDAC1 VIPR2 VNN2 VPS37D VPS8 VTN WDR20 WDR46 WDR48 WDR97 XPO6 YWHAZ ZBTB3 ZBTB38 ZCCHC24 ZFP82 ZG16B ZMAT3 ZNF148 ZNF185 ZNF234 ZNF274 ZNF281 ZNF385D ZNF486 ZNF511 ZNF589 ZNF638 ZNF641 ZNF707 ZNF718 ZNF780B ZNF789 ZNF891 ZNF91 ZNF93 ZNFX1
Column: Table2.xlsx-Sheet1-AvsHC; Table2.xlsx-Sheet2-AvsHC

Genes (759): ABCF2 ABHD17C ABRACL ACAD8 ACAD9 ACO2 ACP2 ACSL1 ACSL4 ACVRL1 ADORA2B ADSS1 AGAP2 AGER AGO4 AHCTF1 AIFM3 AIRE ALDH2 ALDOB ALKBH5 ALYREF AMOTL1 ANGPT4 AP1S2 APC APH1B APOA2 APOBEC3D APOC1 APOL3 AQP3 AREL1 ARFGEF1 ARGLU1 ARHGAP24 ARHGEF40 ARID2 ARID4A ARL10 ARL16 ARL2BP ARL4A ARMC12 ARPP21 ASB13 ASPDH ASPH ASRGL1 ATF2 ATG2B ATOX1 ATP11B ATP5F1A ATP6V1F ATP9B ATPSCKMT ATRX ATXN1 AVPR2 AXL B3GALNT2 B3GNT2 B4GALNT3 B4GALT1 B4GALT4 B4GALT5 BAZ1A BAZ2B BBX BCLAF1 BIN1 BKGD BLVRA BMX BOD1 BOLA2B BRD2 BRF2 BRI3 BRWD3 BTBD18 C15orf40 C19orf84 C1QA C1orf50 C3 C4B CA4 CACHD1 CACNA1E CALHM6 CAMK1 CAMTA2 CAP1 CARMIL3 CARNS1 CARS2 CASP8AP2 CBR3 CCDC149 CCN2 CCP110 CCR10 CCR8 CCT4 CD160 CD1A CD1D CD74 CDC123 CDC14A CDC42SE1 CDCA4 CDH4 CDHR5 CDK16 CEBPZ CEP120 CEP170B CEP350 CETN2 CETP CFAP45 CHCHD10 CHI3L2 CHST11 CKLF-CMTM1 CLEC17A CLEC1B CLEC4E CLEC4F CLHC1 CLIP1 CLN8 CLPB CLTA CNOT3 CNTNAP2 CNTNAP3C COA7 COQ10B COQ3 COX5A CPD CPNE4 CPQ CPT1A CREB5 CREBRF CREM CRKL CSNK2A3 CST3 CST7 CTBS CTDSP2 CTNNBL1 CTSH CTSL CTSZ CUL4B CXCL1 CXCL9 CXCR2 CYB561D1 CYBRD1 CYP20A1 CYP2E1 CYP2S1 CYTIP DAZAP1 DDIT4 DDX39A DEGS1 DELE1 DENND5B DERL3 DFFA DHODH DNAJA4 DNAJB5 DNAJC6 DRC1 DRG1 DUSP1 DYNLT4 ECHDC2 ECI2 EEF1AKMT3 EFR3A EGR1 EIF2B3 EIF3M EIF4EBP3 ELF1 ELMO3 EML6 ENG ENGASE ENO1 EPB41L4A EPC1 EPHX4 EPS15L1 EPSTI1 ERN1 ERV3-1 ETS2 ETV7 EVI2B EXOG EXOSC6 EXOSC9 EXTL3 FAHD1 FAM110A FAM114A2 FAM53C FAR2 FASTKD5 FAT1 FBP1 FBXO30 FBXO42 FCGR2A FCSK FGD2 FGD4 FHIP2A FHL2 FNIP1 FOCAD FOLR2 FOS FOXO1 FOXRED1 FRMD8 FUCA2 FUT4 GADD45G GCH1 GDF15 GLIS2 GNAS GNG10 GNPDA1 GOLGA8B GPBAR1 GPR107 GPR15 GPR35 GRAMD4 GRB10 GSDMB GSDMD GSK3B GSS GSTA1 GSTO2 GTF2IRD2B H2AC18 H2AC19 HBP1 HCAR2 HDX HEBP1 HECW2 HELB HES2 HIPK3 HIVEP1 HLA-DMB HMGCL HNRNPA1 HNRNPA1L3 HRH2 HSPB1 IBA57 ID1 IDH2 IDS IDUA IFFO1 IFNGR1 IFT56 IFTAP IGFBP4 IGSF3 IL15 IL1RAP IL4I1 IMPDH2 INCA1 INO80E INTS6L IPMK IQCN IQGAP1 IRF2BPL IRF5 IRF9 IRS2 ISM1 ITGA10 ITGAE ITGB1BP1 ITGB4 ITIH2 JADE3 JCHAIN JMJD7-PLA2G4B KANTR KBTBD7 KCNA3 KDM3A KDM6B KDM8 KIAA0586 KIF2A KIF5C KIR2DS4 KISS1R KLF13 KLF4 KLF6 KLF7 KLHDC2 KLHL12 KLHL15 KLHL28 KLHL34 KRT5 KRT73 KRT8 L3HYPDH LAIR1 LCOR LENG1 LETM2 LGALS3BP LIG4 LIX1L LMTK1 LOC102723407 LOC102724560 LONRF1 LPAR6 LRP12 LRRC39 LRRC8A LRRN1 LTA LUC7L LYPD8 LYSMD4 LZTFL1 MAN1A1 MAP3K1 MAP3K13 MAPK1 MARCO MAST1 MAST3 MAST4 MBD6 MCAM MCRIP2 MCTP2 MEGF9 MFSD12 MGAM MGAT3 MIB1 MICB MID2 MIDN MITD1 MKRN2 MME MMRN1 MMS22L MOSPD2 MRI1 MRPL37 MRPL46 MRPL9 MRPS16 MRPS25 MRPS5 MRPS7 MS4A4E MSS51 MTCH2 MTM1 MTMR3 MTMR4 MTO1 MTRF1 MYBPH MYL12A MYO18A MYO1B MYO1E MYOM2 MZB1 NACC2 NAGA NAMPT NBEA NBPF26 NCBP2L NDRG2 NDUFA9 NDUFB10 NDUFB5 NDUFS4 NDUFS6 NDUFV3 NECAB2 NEDD9 NEIL1 NELFCD NETO2 NF1 NFATC2IP NFE2L2 NFE2L3 NFKBIA NFYA NINL NLGN3 NOAZFP NOB1 NOL12 NOL4L NOPCHAP1 NPC2 NPIPB2 NR2C2AP NR4A2 NRF1 NRXN1 NSMCE2 NSMF NSRP1 NT5DC2 NUDT17 NUDT5 NUMB ODAD1 OLA1 OLAH OMA1 ORC2 OSGEP OXA1L OXSR1 P3H1 P4HA2 PABPC3 PAN3 PAQR7 PARD3B PARM1 PCGF1 PCNX1 PDIA6 PELI1 PEMT PF4V1 PHYH PIGL PIK3C3 PINLYP PIP4K2C PJA2 PKIG PKNOX1 PLD4 PLEKHO1 PLK3 POLR2J2 POLR2J3 POLR3D POU2F2 PPA1 PPFIA4 PPP1R10 PPP1R12A PPP2R5A PPT2 PQBP1 PRAM1 PRDM1 PRELID2 PREX1 PRKDC PRMT6 PRR33 PRTN3 PSAP PSMC3 PSME2 PSTPIP1 PTCD1 PTMA PTPRC PTPRM PTPRS PTX4 PUM2 PWP1 QDPR RAB24 RAB36 RAB39A RAB4B RAB5B RABGEF1 RAD21 RAD9B RAG1 RAMACL RAMP3 RASA4 RASAL2 RASGEF1A RBM47 RBPMS RCC1 RCHY1 RELN REPS2 RERE RESF1 REV3L RFX8 RGS12 RIMBP3C RIPOR2 RLIG1 RNASE6 RNF146 RNF175 RNF38 ROCK1 RPGR RPP14 RPP21 RPP40 RRN3 RRP9 RRS1 RTF1 RTN4 RUNX2 S100P S1PR4 SAMD4A SAPCD2 SAT2 SAXO4 SCCPDH SCIMP SCO2 SCX SDCBP SEC13 SEL1L3 SELENOO SEMA6A SERINC1 SERPINB6 SETD5 SFXN1 SFXN4 SHD SIGLEC12 SIGLEC16 SIN3A SIPA1L2 SIX5 SKIC8 SKP2 SLC14A1 SLC15A4 SLC22A1 SLC22A4 SLC25A19 SLC25A28 SLC25A3 SLC25A33 SLC25A44 SLC2A3 SLC33A1 SLC37A2 SLC43A3 SLC49A3 SLC5A9 SLC6A6 SLC7A7 SLC7A8 SLC8A1 SLC9A3 SLMAP SLX9 SMC4 SMCO4 SMTNL1 SNF8 SNRNP25 SNRNP70 SNX21 SOCS6 SORL1 SP2 SPAG4 SPAG9 SPATA1 SPR SPRY3 SPSB2 SPTLC3 SPTSSB SRD5A1 SRPK1 SRSF9 SSH1 SSH2 SSR3 ST3GAL3 STAG2 STARD8 STIM1 STK11IP STXBP3 STXBP5 SULT1B1 SYCE2 SYNJ2BP TAC3 TAGLN TAMM41 TBC1D14 TBCE TBK1 TEAD2 TECPR2 TECTA TELO2 TENM1 TG THBD THG1L THSD7A TIFAB TIMCC TIMM29 TK1 TLE1 TLR1 TM2D2 TMBIM1 TMCC3 TMED6 TMEM185A TMEM216 TMEM258 TMEM51 TMEM53 TMEM63B TMEM64 TMPRSS9 TMSB10 TNFRSF8 TNFSF13 TNFSF15 TNFSF8 TNPO1 TOP1MT TP53TG3 TPCN1 TPPP TPR TPRG1L TPRN TREM1 TRIB1 TRIM25 TRIM9 TRIP10 TRMT6 TRPM2 TRPV4 TSEN34 TSPEAR TTC14 TTL TTLL3 TTYH1 TUBB2B TUBB6 TXNIP TXNRD1 UACA UBB UBE2G1 UBFD1 UBLCP1 UBR5 UBXN2B UFSP2 UGT2B11 UNC119B UPF2 UQCC1 USP34 USP53 USP9X UXS1 VAV3 VDAC1 VIPR2 VNN2 VPS37D VPS8 VTN WDR20 WDR46 WDR48 WDR97 XPO6 YWHAZ ZBTB3 ZBTB38 ZCCHC24 ZFP82 ZG16B ZMAT3 ZNF148 ZNF185 ZNF234 ZNF274 ZNF281 ZNF385D ZNF486 ZNF511 ZNF589 ZNF638 ZNF641 ZNF707 ZNF718 ZNF780B ZNF789 ZNF891 ZNF91 ZNF93 ZNFX1
Column: Table2.xlsx-Sheet1-Unnamed_1; Table2.xlsx-Sheet2-Unnamed_1

Genes (12): ASPDH CYP2E1 CYP2S1 DNAJC6 EXOSC9 FCSK GADD45G HES2 IDUA PEMT RASA4 TELO2
Column: Table3.xlsx-KEGG_Rup_Adown-geneID; Table3.xlsx-KEGG_Rup_Adown-geneName

Paper: PMC13582522
